Paper: PMC10062451
Source: Rummagene, which extracts columns of genes from supplementary tables. Genes are given as human symbols even where the study used another organism, and not in the table's order.

Column: Table_2.xlsx-Fold-change_of_EVT_specific_gen-Fold-change_of_EVT_specific_genes_derived_from_RNA-seq_at_24_h_48_h_and_72_h_after_VTCN1_KD_in_BAP_differentiated_cells
Caption: Click here for additional data file
Genes (5): HLA-G, ITGA5, ITGB1, MMP12, MMP2

Column: fendo-14-1069395.nxml--Antibody
Caption: with TBST, and target proteins detected by incubating with the primary antibodies described in **Table 3**  Primary and secondary antibodies used in western blottingB7-H4HLA-AHLA-B (A, C)HLA-BHLA-CHLA-GMAPKpMAPKpSTAT1IFITM1GAPDH
Genes (7): GAPDH, HLA-A, HLA-B, HLA-C, HLA-G, IFITM1, VTCN1
